Source: Rummagene, which extracts columns of genes from supplementary tables. Genes are given as human symbols even where the study used another organism, and not in the table's order.

Genes (5): CDC6 POLD1 POLD2 RPA3 TAT
Column: biomolecules-14-01088.nxml-Table_1-Gene

Paper: PMC11430390
